Source: Rummagene, which extracts columns of genes from supplementary tables. Genes are given as human symbols even where the study used another organism, and not in the table's order.

Genes (8): ERCC1, PRKDC, BUB1B, PARP1, GAPDH, ATM, BRCA2, XRCC1
Column: main.nxml-Table_1-Target

Paper: PMC11930193
